Paper: PMC9899860
Source: Rummagene, which extracts columns of genes from supplementary tables. Genes are given as human symbols even where the study used another organism, and not in the table's order.

Column: fneur-13-1075383.nxml--Unnamed_0
Caption: was significantly higher in individuals with fatigue compared to subjects without fatigue (Tables 2, **3**)  Serum levels of cytokines (pg/ml; median, 25% quantile; 75% quantile) in 140 individuals with and without fatigue in the “Metabolism, Nutrition and Immune System in Augsburg” (MEIA) studyCTACKEOTXNGCSFHGFICAM1IL16IL18IL9IP10LIFMCP1MIGMIP1BPDGFBBRANTESSCFSCGFBSDF1ATNFBVCAM1SCD40L
Genes (15): CCL2, CCL27, CCL4, CCL5, CSF3, CXCL9, HGF, ICAM1, IL16, IL18, IL9, KITLG, LIF, LTA, VCAM1
